Paper: PMC8224232
Source: Rummagene, which extracts columns of genes from supplementary tables. Genes are given as human symbols even where the study used another organism, and not in the table's order.

Column: mcb00594-20_supp_1_seq3.xlsx-VEGFA-LNC-Table_S1_Top_80_genes_upregulated_and_downregulated_upon_VEGFA-LNC_deletion
Genes (36): ADA2, APLN, C1R, CFP, CLIC2, CLYBL, CPXCR1, CT55, EXOC3L1, FAM133A, FSCN2, GAL3ST4, GAREM2, GMFG, GTSF1, HIF3A, HSD11B1, IFIT1, IFIT2, IFIT3, IFITM1, KDF1, KLHDC8B, LRG1, LTB, MDGA2, MX2, NAA11, PPL, SGCZ, SLC22A31, SLC7A2, SPRY1, SPTA1, TMTC1, ZNF395

Column: mcb00594-20_supp_1_seq3.xlsx-VEGFA-LNC-Unnamed_2
Genes (36): ABCA1, ARHGAP45, C1GALT1C1L, CACNG6, CEBPD, CLEC2B, CNTNAP3B, DHRS13, EVI2B, FAM107A, FCGRT, IL33, IRAG2, KLF9, LEPR, LIMD2, MX1, MXI1, NRSN2, NTNG2, OSCAR, PCDHB2, PHF10, PLEKHA5, PRRT2, RAET1E, RGS17, RSAD2, RTP4, SH2D3A, SIGLEC15, SLC67A1, SSTR5, TMEM121, TMEM92, TRAPPC6A

Column: mcb00594-20_supp_1_seq3.xlsx-VEGFA-LNC-Unnamed_4
Genes (34): ABCC9, ADAMTS9, B3GALT5, CACNA2D1, CAPN8, CCL26, CCR4, DAPK1, DCLK1, EML5, FGF1, GCSAML, GHR, IL36A, IL7R, INSC, ITGB8, KCNJ2, KCNQ3, KRTAP4-8, KSR2, LCP2, MT1E, NDST3, PDE1C, PDGFD, PIK3C2G, PLCZ1, PRR9, RNASE7, SLAMF7, SLCO1B3, TMEM132B, TRIM29

Column: mcb00594-20_supp_1_seq3.xlsx-VEGFA-LNC-Unnamed_6
Genes (38): ALDH1A1, ANKRD35, ARFGEF3, ATOH8, CD300C, CDK14, CREB5, DUSP8, EFCAB6, EFR3B, EGR2, EMCN, FGL2, FOLR3, FREM3, GLRA3, HDAC9, HRH2, IL13RA2, KCTD4, MMP19, MUC16, NEDD9, NLRC4, NTM, PDZD2, PLCH2, PMEPA1, PRSS35, RELN, SERPINE2, SLIT3, SPRR2B, SPX, STOX2, SUGCT, TMEM45A, VASN

Column: mcb00594-20_supp_1_seq3.xlsx-VEGFC-LNC-Table_S1_Top_80_genes_upregulated_and_downregulated_upon_VEGFC-LNC_deletion
Genes (32): ATP6V0D2, CARD11, CD70, CHAC1, CHPF, COL12A1, CPE, FBXO32, FN1, GRIN3B, HMOX1, INHBE, KLHDC7B, LBH, NID2, NOG, NUPR1, P2RX3, PCDHGA7, PMCH, RETREG1, RFPL4A, RND1, SIDT1, SIGLEC14, SUCNR1, SULF2, TMEM232, TNIP3, VPS37D, XAF1, ZNF493

Column: mcb00594-20_supp_1_seq3.xlsx-VEGFC-LNC-Unnamed_2
Genes (37): ANGPTL4, ANTXR1, APC2, APCDD1L, BIRC7, BTG2, CCPG1, CLEC12B, CORO6, DDIT4, DKK3, EDN1, FAS, FERMT3, FRAS1, GREB1, HCN2, JPH4, MIMS2, MPZL3, NMNAT1, NTN4, NXF3, P4HA3, PGM2L1, RCAN1, SEL1L3, SERPINE1, SLC52A3, SLCO1B3, SYT7, TGFA, TM6SF1, TMEM38A, TNFSF18, TPP1, UNC5B

Column: mcb00594-20_supp_1_seq3.xlsx-VEGFC-LNC-Unnamed_4
Genes (31): ADAMTS9, ARNT2, CALB2, CAPN8, COBLL1, CREB5, EMCN, FAM9B, FOXF2, GALNT3, GPR158, HLA-DRA, HLA-DRB1, INTS6L, LMX1B, LRRC7, MT1E, NAALAD2, NCKAP1L, PDE7B, PPL, PXDN, SCN3A, SLC16A7, SPRR2A, SPRR2B, SSX1, TENM1, TNC, ZNF608, ZNF613

Column: mcb00594-20_supp_1_seq3.xlsx-VEGFC-LNC-Unnamed_6
Genes (37): AADAT, ADCY2, ALX1, CAPG, CD22, CD74, CNTNAP4, FAT1, FOXL2, GNAI1, GPR19, H2BC18, HMCN2, HRH2, IL2RG, ITGA4, LCE2A, MAGEC2, MND1, MNS1, MYO15A, MYO1B, NREP, PIK3AP1, PLCB2, PLCE1, PNPLA3, PPFIA4, PRELP, QPRT, RYR2, SPN, ST3GAL6, TBC1D30, TENT5C, TMT1A, ZNF648
